Gene lists read by software from the paper's tables and supplementary files (Rummagene). Names were converted to human gene symbols, whatever the organism studied; row order is not kept.

Genes (22): ASTL, BTG4, CDC20, CHEK1, FBXO43, KPNA7, MOS, NLRP2, NLRP5, PABPC1L, PADI6, PANX1, PATL2, REC114, TLE6, TRIP13, TUBB8, WEE2, ZFP36L2, ZP1, ZP2, ZP3
Column: ijmsv22p3132s1.pdf-0-Gene

Paper: PMC12243965
